Paper: PMC9935893
Gene lists read by software from the paper's tables and supplementary files (Rummagene). Names were converted to human gene symbols, whatever the organism studied; row order is not kept.

Column: 41467_2023_36410_MOESM4_ESM.xlsx-4d-Figure_4d
Genes (11): FOXM1, GLS, PDK1, PDK2, PDK3, PDK4, PKM, SLC1A5, SLC2A1, SLC38A6, TIGAR

Column: 41467_2023_36410_MOESM4_ESM.xlsx-4d-Unnamed_11
Genes (10): FOXM1, GLS, PDK1, PDK2, PDK3, PDK4, SLC1A5, SLC2A10, SLC38A6, TIGAR
